Paper: PMC10857304
Gene lists read by software from the paper's tables and supplementary files (Rummagene). Names were converted to human gene symbols, whatever the organism studied; row order is not kept.

Column: plants-13-00459.nxml-Table_2-No
Genes (10): ATP5PF, F10, F11, F12, F2, F3, F5, F7, F8, F9
